Paper: PMC5759298
Source: Rummagene, which extracts columns of genes from supplementary tables. Genes are given as human symbols even where the study used another organism, and not in the table's order.

Column: 12864_2017_4403_MOESM1_ESM.docx-0-Gene; 12864_2017_4403_MOESM1_ESM.docx-1-Gene
Caption: involved in sex determination for non-model organisms. These genes were identified from the literature: hsd**1**  BLAST results of orthologous sex-determining genes (from literature) with at least 50% coverage of the S. dorsalis gene. (DOCX 14 kb)
Genes (8): FOXL2, SOX9, SOX3, HSD17B1, DMRT1, HSD17B3, SF1, AMH
